Source: Rummagene, which extracts columns of genes from supplementary tables. Genes are given as human symbols even where the study used another organism, and not in the table's order.

Genes (2287): CSTF1 SLC26A2 CEMIP RPL32 STAMBP GNG12 EMC6 FDX1 IFI30 NBEAL2 NRDC RBL2 PDLIM1 TFG METAP2 NT5C3A GPAT3 PPM1A NOS2 ACO2 PLXNA2 RCC2 LDHA SMPD2 EGFR DHRS9 IPO8 LRRC59 UBE2K ATP6V1B2 PPP1CA RPL7A PEX14 SYNGR2 MPC2 CDC37 CALU PRDX3 PPL AHNAK SEC11A GCDH CAPN1 SLC25A4 SARAF IDH3A RAB24 FAS PPIF SHMT1 HERC4 AFDN LASP1 FCHO2 CYP4F22 METTL26 AHSG LAMB3 PEX11A TTC39B LYPD5 GPHRA PDHA1 KRT1 RAB22A DBI PLBD2 ST7 EFEMP1 STAT5B MIB1 RMND1 CORO1B ERO1A MYL9 PRDX4 RPLP0 MAT2B MYRF MTA3 STX12 FXR1 ACBD3 GNA13 RAB6A DCTN1 PLCB3 TPD52 ANO9 ABHD16A UGGT1 SNRPN LPCAT2 NUDCD3 BRI3BP PTTG1IP CPT1A VPS50 AHCY GMFB GPC1 IARS1 GNA11 SEPTIN11 SDHA CNDP2 NDUFV1 DHX9 PYCARD AP2S1 TALDO1 RDX IST1 OXSR1 PARK7 UBE4A PDXK PYGL RAP1A NIPSNAP1 VDAC2 PROM2 SPCS3 NDUFAF7 NDUFB9 PPP2R5A UBR4 IMPA2 SLC26A3 MRPL15 ITGB4 INSR VPS35 CMBL PHYH ECE1 CHD4 ERH CNNM4 PSMC6 EIF2A ATXN10 SLC12A4 MARS2 EFCAB14 PPP4C CRP ANK3 CRNKL1 KRT5 BKGD ALDOC HMGCL NADK2 CEPT1 NUDC HNRNPUL2 ATP5PB TM9SF3 BAX MYO1C STX5 FAM3B LAMA3 EPHB3 DLG1 MRPL50 PDIA3 ATP13A3 LMO7 SLC5A3 LMNB2 BLVRB SIRT5 GMDS ADIPOQ OAT ICAM2 PITPNB ELP3 PDCD4 CCT3 MIX23 NDUFB8 GNPTG IDS SET DPY19L1 SPTBN2 KRT77 VPS35L HPX ANXA3 CYBC1 WDR11 PI4KA CLCA2 EIF2S1 PDIA4 MAN2A1 DECR1 ITGB5 MACF1 CD14 XXYLT1 MBOAT7 POLR2H ACADSB CLCN3 CP KYAT1 CSN1S1 SLC27A1 FBLN1 RPS8 CUTA EEF1D RAB10 MRPL28 PCYOX1 EPS15 ALDH3A2 CTSV PSAP TTLL12 NSFL1C PDK3 GOT2 UBE2V2 COXFA4 ACAT2 NDUFS5 ECHS1 EMC2 ACAA2 XPO7 CAST USP9X ALDH2 YWHAG DYNLRB1 SLC40A1 CIB1 TAPBP TXNIP GRB2 MGST1 ECSIT RPN2 ESYT1 TGM5 TMEM43 MST1R HSD17B2 AHCYL2 MDH2 LUM H2AZ1 ARF1 RAB2B LLGL2 SNX14 PDCD6 TBL2 HECTD1 ARF6 CBX3 DMAC2L LTA4H GPHN LAMP2 FITM2 EFEMP2 CORO1C ECH1 PCNA ITGB8 ADH1C CDC40 CALM2 ITGB2 M6PR PA2G4 NDUFS8 DPP3 ERGIC1 TRAP1 CUL1 CCT4 STOML2 TUT7 H2AZ2 COPB2 MECP2 LMNB1 IL1R2 PEX11B ACTR2 CPNE1 KRT20 PTPN13 MRPL24 CYP8B1 CYP7B1 UFSP2 PON1 ITGAL IDE SYPL1 MGAT2 ARCN1 TGM1 PAEP CPM EZR FYCO1 POLR2B UGDH ARPC4 COPB1 DOCK1 LGALS1 DNMT3B COX5A OGN NRAS ANXA5 CRKL PSMC4 ACOX3 SEC16A RNPEP SUMF2 AGPS CRYBG1 LRRFIP1 CDS2 HNRNPAB HTATIP2 FABP4 ARPC1A VSNL1 MED23 TAGLN ARPC5L LGALS3 GSPT1 ERLEC1 ABHD12 TWF1 COX11 SSR4 MTHFD2 HEBP2 LAMC1 COA4 GCLM SIRT2 AFG3L2 NPEPPS KRT18 PTPRF NAA25 PSMD3 ITIH3 VNN2 TIMM44 PRPF19 RAB25 TMPPE NECTIN2 NDUFB2 NDUFS3 UBL3 DDB1 GAN NLN PYGB APPL2 DDAH2 IQGAP2 AP2A2 ABCB8 PCCB FTH1 PDCD6IP AGRN BCAM RPA2 CLUH CXADR AK3 NSDHL SUPV3L1 RPL5 RPS27A SNX5 S100A12 ILF3 CCT5 TIMM50 P2RX4 GNAI2 DDX39B FIS1 SOD2 PGLYRP4 MGST2 ECPAS CLCN2 HSPA2 SUB1 CLPTM1L SLC27A4 FAM20B VPS13C COX14 ENPP4 LAMB2 KRTDAP AASS ITGA1 TJP1 DNAJB6 TRMT10C ALOX5 YWHAQ ABCB4 POFUT2 TAP2 PRDX1 RPS5 SH3BP1 CCT2 TARS1 COA7 PSAT1 NCLN SIRT3 EIF3M MAN2B1 SEPTIN8 CTNNA1 COL4A1 DSTN C6orf132 ATP5PD C4BPA DBT VCL PLTP MRPS30 CLCC1 LMAN2 FKBP2 RPS20 GANAB KTN1 TMPRSS11A AGPAT2 MTX1 RPIA PSMC1 MDH1 DAAM2 WBP2 ABCB7 FPGS TIAM1 TNPO3 SORBS3 PCK2 CAMK2G ACE MTX2 COPS8 GALNS UBE2M SYMPK ACTG1 HSPBP1 ICAM1 KRT16 CD5 S100A2 PSMD13 POLR2A JUP CRYZ PABPC1 TMEM62 ATP2A2 SPINT1 PSMA6 CTNNB1 COX7A1 NDUFB6 CYP20A1 GSN RPS6 PGM1 SEC62 DNM1L DDX23 CSRP1 PRDX5 CD44 SUOX UGT1A1 POF1B ATP6V1A NFKB1 TSPAN15 TXNDC17 ITGA5 ANO10 PPIC PAPSS2 AGK EIF4A3 SLC1A4 SLC25A10 RARS1 CALR ODR4 P4HB ADAM9 SLC1A5 TOR1AIP1 RPS9 MAT2A FLNC MYBBP1A COL6A2 MVB12A UBQLN1 ZNF207 RNF123 FAM234A TFRC SRRM1 SYNCRIP NAA16 POLR2D CAP1 ELP1 IKBKG MAPK1 CPD SYTL1 ASPH ITGB7 VWA8 PON3 ITM2B TMEM147 ADAM17 PPA2 DDX6 ELMO3 PIR SPINT2 RDH14 VTI1B CSE1L ME2 COX6B1 PADI1 NDUFS2 PPP1R7 ARHGDIA TMEM109 APOA1 AAAS AGPAT3 GNAO1 HNRNPH2 SLC35F6 TUBB4A NDUFA12 ETHE1 APPL1 SDCBP2 SNAP23 CD81 PLD1 BLMH TPP2 HYOU1 CCN3 ZNF106 NDUFAB1 CHCHD7 STT3A TUFM MRPL42 SLCO2A1 RBM45 CA4 FHL1 GHITM NT5C2 MYH9 USP15 ENDOG DDX3X SRP68 TPM4 RPL23 PRXL2A ATP6AP1 PSMB3 CD6 SORL1 VTA1 CS TAPT1 PDHX TUBB RPS18 SQOR ELMOD2 ALOX12 SLC35A3 CHMP2A POLR2E TXNL1 ACOT8 DDX17 GC HNRNPA1 RAP2C MYO18A ARHGDIB GPR107 GJB2 PSMA5 DYSF GOLGA4 CUL4B GSS MRPL13 ATOX1 CHCHD5 C1GALT1 SERPINB10 NAP1L4 WARS1 CALM1 PPP1CB AHSA1 PSMA8 CAB39L MUL1 PCBD2 MAPK14 MTR PSEN1 XYLT2 SLC12A6 UBQLN4 MRPL46 COL6A1 LAMP1 SEC23IP DSC3 DLAT AMACR ECI1 RHOT2 TPPP3 WLS NDUFB5 ATP8A1 ATP6V1H TTC38 TMX3 ATP1B1 AP3D1 PCOLCE MCU NUDT16 SRSF6 MRPL1 AGL CCAR2 STIM1 BACE2 NIBAN2 DIAPH1 ENPP3 LANCL1 PSMA2 HSDL1 RRBP1 LRP1 KDSR UBB S100A10 TMEM11 NDUFA9 BAG5 WASHC5 AP2M1 OXCT1 B2M SCAP PEX11G LRRC8E CLDN4 MRPL41 TAX1BP1 EIF4A2 CCDC127 RIPK1 SH3BGRL MON2 CST6 SSB CORO1A CTSB GPR108 TST PPID ACO1 EPHX1 L2HGDH CGN VIM VPS13D UQCR10 MRPL12 DICER1 DNAJC3 CAPZA1 KCTD12 VSIG10 PURA NID1 PRMT1 PRKAR2A ROCK1 YWHAH PTGFRN IVD SLC44A3 BDH1 RANBP2 OPA1 MSN NT5DC2 CLIC4 DSC2 REEP5 CLDN1 RAB14 EIF5B HPCAL1 RPL35A FASN SDHAF4 PALLD SERPINB13 PON2 SLC25A12 RAP1B FBP2 H2AX H2BC5 SERPINB5 SLC67A1 HNRNPL POR GLUD1 WFS1 ARG1 TPM2 CLIP1 EVPL PDLIM2 ARFIP1 COPS3 CERS4 KIF5B CHP1 EIF4A1 ALDOA HNRNPM FUBP1 IGF1R LETMD1 GNPDA2 ALAD PSMD2 MRPL4 SPCS2 PRPF8 GDE1 KIDINS220 ATP6V1C1 CAPNS1 NHLRC3 CCT7 ARPC3 SYVN1 KRT80 GNAI1 YME1L1 FLAD1 FLOT1 RAB7A SERPINB8 ARPC5 BAG6 TANC1 YIF1B PPCDC SEL1L AMBP VPS29 PGAM1 GLS PSMD1 NPTN TM9SF2 CPT2 NAPA OCIAD1 TRAPPC3 COL6A3 MSMO1 SEMA3C ENO1 HACD3 ERMP1 OPLAH BPNT1 SHTN1 CKAP5 RTN4 DERA TRIM25 GCN1 GNPDA1 DHRS7 RAD23A RTN4IP1 FASTKD4 GNB1 CDH1 CRAT MSRA PLD3 MRPL47 RAB11B ACOT4 TMEM33 VMA12 SRPRB TRAPPC4 EPB41L2 DHRS1 TMX2 CD9 UBA1 COL28A1 COPE PPP2R1A C1QBP EMC7 NSF ATL3 SCARB2 SCCPDH CERS2 AP1G1 GID8 SSR1 CYP51A1 RUSF1 FAHD2A IDI1 SLC30A7 TMEM65 TMX4 SOD1 VIRMA ARPC2 NID2 CA1 TPP1 CISD2 ENDOU MICU2 MYO1B H2BC18 MRPS35 PPP6R3 ELP2 TNC CTSZ FERMT2 NQO2 CMC1 HMGCS2 LONP2 MRPL38 CISD1 SLC38A12 GET3 PTGES2 PGLS HNRNPH1 THBS4 LAMA5 ERLIN2 TXNDC5 SLC16A1 SEPSECS DPYSL2 PLOD3 API5 ACAT1 TUBA4A DHCR7 UBL4A EIF4G1 EPCAM COQ7 TOM1L1 MRPL48 RDH11 CKAP4 DYNC1H1 SAMM50 PSMD14 CYP26A1 HADH ZMPSTE24 SF3B1 JAGN1 APOH TMEM68 MTPAP MPDU1 IGSF3 ALDH4A1 CYB5B APLP2 GALNT3 TAGLN2 FKBP4 SNRPA NDUFA11 LSS EEF1B2 LDHD GATM ABCC3 PCBP1 SPG7 CALCOCO2 NAGLU RPA1 CSNK2A2 HADHA AGO1 PSMD5 GALNT12 HSPA5 FOXG1 FERMT3 COX15 NDUFS1 PIP4K2C ISYNA1 TMBIM6 POFUT1 TMEM120A ACTN1 TKFC TRPM4 PPP2R5E GP2 TMLHE RHOF ANP32B SACM1L RAB1A SNRNP200 GSTK1 PPIL1 GLIPR2 F11R KARS1 TRAM1 C3 CYC1 RANBP1 SLC25A11 UPF1 LYPLA1 POLR2M GGCX XRN2 RPLP1 CBR3 DNASE1L1 GMPPB CNPY4 ATPAF2 UNC45A MVP PCYOX1L SUMO3 ADAM10 ALOX15B MATR3 LGALS4 LRPAP1 ALB SEPTIN9 RAB27B USP14 PPP3CA LBR DIABLO UGP2 GNPAT TGM2 NCALD SRSF3 ERBB2 SFPQ NCEH1 SWAP70 TIMM10 NDUFB10 PTCD1 NDUFC2 FABP5 ABCD3 WDR1 ERAP2 GAR1 RPS14 NPC1 CDC50A CST3 STAT3 RRAS CAB39 PRDX6 HDAC1 PROCR EOGT CAMK2D PIGU MRPS23 SBDS RALGAPA1 CNPY3 TMED5 NDUFS7 ADGRE5 LMBRD2 PDCD10 CBS NACA LYNX1 PARP4 GPD2 MLEC AKR1B1 RBM27 CAPN2 S100A4 QSOX1 EMC8 ALG8 MYO6 MOGS TF APOO PSMD9 PKP3 ALG3 TRIAP1 STRN3 FAM3C HDLBP FN1 EIF2AK2 SLC9A3 RELA OGFOD3 PSMB5 MICOS13 ATP6V0A1 GOLM2 BCAP31 MYDGF LY6D SYNE2 NPEPL1 MYO1E SGTA ENOPH1 NAGK SCRIB OCIAD2 SMC2 TNXB CLYBL RPL18A EML4 PCCA KPNA3 MRPL2 GDI2 THEM6 ETFB NLRX1 ITGA6 FGG ATP6AP2 APMAP CFI P3H1 SMCHD1 XPO1 TOP2B NUDT12 MMUT MYOF ACADL DDX5 DSG2 CUL5 SEC63 BIRC6 DNAJB1 NAGPA EHD1 DNPEP CDC42 POSTN ABCB6 ANKRD22 DERL1 MPZL1 TSN KYAT3 ITGA3 DCPS HSPA4L SOD3 IQGAP1 LRBA CEP250 DPM1 LSM6 CYFIP1 VWF PGLYRP1 PRSS22 CNOT7 SLC25A5 DCTN6 SERPINC1 MKI67 UBE2L3 GEMIN5 CHMP6 HSD17B4 IDH2 WASF2 KRT7 ZC3HAV1 POMGNT1 DCPH1 RPS7 PSMB8 PIGK HACL2 THEM4 UTP20 COXFA4L3 GPI CA2 RPS2 MTHFR NHSL3 CISD3 ZDHHC21 JMJD7 PTGIS ERP29 PLXNB2 KRT79 UQCC1 MAIP1 GLA SLC25A13 TXNRD1 CPOX MRPS10 TMEM53 PLG CTH CSNK1A1 LGALS3BP MIA3 MYO1D KRT23 LIN7C TWF2 RPL7 GIPC1 COL12A1 PI4K2A CLTC UTRN ATP6V0D1 PSMA4 EIF5 SEC31A ADSL MYCBP2 ACTA2 PFKL ADAM15 TAP1 ITCH SPINK5 ACTN2 PDHB MTHFD1 HDDC3 COL4A2 RAE1 PSMD12 SERPINA1 CD47 AAMP MRPL49 COX4I1 ITSN2 ARL8B EFTUD2 SLC25A24 GNS ESYT2 S100A8 CDH3 TMED3 PREB PTGES3 EPHA1 MPO TGFBI PSMC3 ATP6V1B1 NT5C RPS19 MRPL37 SLC3A2 SPTLC1 EEF1A2 CTTN ERLIN1 FSCN1 LNPEP STAT1 CEMIP2 A2M NDUFA6 CC2D1A TSPAN13 ACTR3 ATP9A DYNLL2 CTSC RTCB ITGAV GDI1 SEC22B TPMT PFDN6 MRPL40 TCIRG1 HMOX2 PGRMC2 CD59 TIMM8B IL1RAP CWH43 SF3A3 PIP4P1 PITPNA HSPB1 CTSA PAFAH1B2 SLMAP RBP2 TPM3 FRRS1 SULT1C2 EXOG PLOD1 SERPINF1 AIMP2 PGAM2 RPL8 DHX15 COL17A1 NBEAL1 UBC HCCS UQCRQ ATP2C1 LACTB2 LDHB ESD SFXN1 POLR2G SNRPD2 ELOVL1 LAMA4 PICALM PSMD6 SLC27A2 F2 PEDS1-UBE2V1 MCCC2 PSMA7 ARPC1B SLC25A20 TMED4 EHD2 GOT1 MRPL22 EEF1E1 FAF2 SND1 HSD17B13 DAD1 GSTM3 EPB41 FXN CPNE2 ARG2 NAAA CHP2 ACTN4 SLC33A1 APEH STAG1 PPIH SELENOF PSMA3 NCSTN ZDHHC5 HOOK1 GOLGB1 ALG13 SLC35B1 MYL6 YWHAZ SDHB RPS27L ACADS CTSS AP1B1 LMNA CDA CANT1 YKT6 NDUFB4 IARS2 CLEC3B MRPL55 MRPS22 SFN EEA1 CD58 TEX10 ATP5PF PLCD1 BICD2 CCDC167 OLFML1 TSPAN14 TP63 NDUFV2 AP1M2 MRPL21 HNRNPD CAT MSH6 TSPO KIAA0319L VDAC1 SPRYD4 TOMM22 VDAC3 CD177 PSME1 SAR1B NOP56 GBA3 RBM39 DUOX1 VPS26A SEPTIN7 PARS2 CFL1 ACTB COL3A1 DSP PIGG CSAD SRPRA SMARCA5 ABHD10 SLC25A46 COX5B RPS17 LEMD2 RER1 ATG7 COPA DHRSX DCTN2 GPS1 VMP1 BCAT2 ANKH AGPAT5 RPS12 TMED7 NUP160 MAST4 ARL1 PSMD11 ATIC ADA ARL6IP5 U2AF2 SORD FLII PSMD8 SPTAN1 AOX1 OTUB2 LACTB HSDL2 RPS3 TNPO1 XPNPEP3 HNRNPH3 PNKD HSPA9 DPAGT1 DENR HSPA8 MACROH2A1 DNAJC10 FBLN5 EPPK1 PMPCB EDEM3 LEMD3 YWHAB TIMP2 MAGOH PTBP1 SPTLC3 DSG3 ISOC2 RETSAT ITGB6 CPNE3 DUOXA2 BSG MINPP1 MRPL58 COPG1 VTN SEC23B GSR CCDC90B KHDRBS1 NUP133 IPO7 TIMM29 MTRES1 RALGAPA2 NIT1 DDOST PURB ACAD11 ARSL MICOS10 ARMH3 ATRN TACSTD2 SF3B3 GRSF1 DHRS7B SNRPD3 ATP2B1 GLO1 PRMT5 TBC1D15 HIBADH DES HDHD2 ACOX1 PARP1 ATP6V1C2 EMC1 MCM3 MAOB FBN1 NHERF1 BAIAP2 RPSA HNRNPA2B1 PLSCR3 CTNND1 ECM1 CD276 MCUR1 PRPF40A RETN TLN1 SLC14A1 HM13 ABHD11 NIT2 LETM1 COL1A1 NDC1 RIOX1 CD320 AP3B1 PDF PLXNB1 HINT2 COQ9 PFDN5 POLR2C LCP1 EIF4H ARHGAP1 POLR1C GLG1 ISOC1 RAP2B BZW1 C1S MAGT1 SLC44A2 EEF1G PBDC1 YWHAE MTCH1 GSTA1 LRRFIP2 FAAH HSD17B10 UACA KRT75 BAK1 TTC19 PTCD3 MIPEP NAGA VCP RAP2A DNAJA4 H2AC20 PSMB4 HECTD3 ADH5 GAA GNB2 LTBP4 KRT17 HK1 ITGB1 SSR2 H2BC15 NCBP1 ZBTB47 DBNL PTGR2 BTAF1 CAPZB SDR16C5 PTK7 F13A1 IBA57 TMEM222 FKBP9 FKBP3 NMNAT1 VSIG8 STXBP2 CES2 PCMT1 UBLCP1 PEBP1 NDUFA2 LYPD3 MRC1 RBKS NUCB2 VCAN THY1 PGP SNRPG TMEM106B HMOX1 ALG11 CNPY2 GCC2 HEBP1 EIF2S3B USP47 PPM1B MMAB NUDT21 KRT4 ERP44 FRYL FUNDC1 SRI VASP EHD4 SACK1H SCIN MAGOHB EXOC5 PFN1 TMOD3 CCDC47 RPS3A IPO5 NUMA1 STX7 ARMC8 LMAN1 SLC29A1 LAP3 CAND1 RCN2 PLAA APEX1 GPAA1 GAS6 C5 HSP90AB1 ACSL5 NNT CTNNBL1 LAMB1 NCKAP1 YARS1 MFGE8 PTPRC NUP54 RBP4 VPS39 PITRM1 SPTLC2 CNOT1 MRPL19 ADCK5 PACSIN2 ALG9 RAB21 HSPD1 ATP5F1B HPRT1 NUDT6 PTGR3 ZZEF1 SNRPD1 MRPL39 PMPCA EBP KPNB1 EML2 RAB3GAP1 ABHD6 TARDBP ATP6V0A2 BUB3 C2 UQCRB IDH1 COL14A1 GPT MAPRE2 RTRAF S100A16 NT5E PCDH7 CA12 OXNAD1 NDUFS4 WDR26 HNRNPU AKR1A1 TMEM70 MRPL17 TOM1 PTGR1 RAB32 NIPSNAP2 PGM2 MAPK3 ENDOD1 HNRNPR SERPINH1 ALYREF ENTPD2 ANO6 AARS1 YIF1A BCS1L MRPS31 ITFG1 TARS2 CHI3L1 EMILIN1 CRYL1 SELENOT MRPS9 HDHD5 MAOA TSFM CD163 MRPL30 FH ALG12 MTCH2 ATP5PO AP1S1 HSP90B1 TMX1 NEK9 PSPH GCNT3 S100A14 IL6ST CLTB ITGA2 RPL36A-HNRNPH2 PRDX2 AKR1D1 BCKDHB CDH13 PLRG1 GBF1 RDH13 FDFT1 HDHD3 CCT8 SF3B5 TOMM70 ARFGEF1 SYNJ2BP CANX STIP1 MYH10 COLGALT1 GLOD4 DNAJB12 PLA2G4F ME1 PPIB COL15A1 PSMB2 CCT6A MRPS16 TXN2 PCDH1 DAZAP1 TPR CAD CHMP4B TUFT1 FGA CA3 COMMD3 RPL22 GALNT7 MGST3 H6PD PEPD CHCHD10 MRPL18 ST13 CTSH ENTPD5 RNMT SERPINB12 FGB DNAJC13 AP3M1 NUP98 TIMM22 RNF121 SEPHS1 TUBB1 TMEM201 SUN1 GCLC NDUFA3 PARVA GNAS RAB18 NARS1 ATP1B3 ITGA7 YBX1 SLC30A1 RBM8A ITGAX OGDH PLPP2 KRT10 MPZL2 SUGT1 BAG3 OXA1L MYO5A EWSR1 TIMM8A GART ATL2 CSTB MAP2K1 QRICH1 PPM1J LONP1 GNG2 GAPDH TIMM9 FAH HSPA13 CKM KEAP1 AK2 LRPPRC SEC24C MCEE MRPS18B GRHPR PELP1 PECR GUK1 ACAA1 PREP NUP62 UPP1 FLNB SRSF1 NDUFB11 ADRM1 HEXA FHIP1A COL7A1 HEXB ST14 IGF2R ACP6 MESD RPL11 ATAD3A G6PD QDPR TKT STT3B PGM5 RTN3 NAXD PKM MFAP4 PRPS1 ATP5F1E SCFD1 TXN ELAC2 GFUS MRRF CELSR2 EPHB4 HSPH1 ALDH7A1 PAFAH1B3 MYL12B CLINT1 TMEM259 DLD GIT1 GRPEL1 PNPLA8 DUOX2 DDR1 CNN3 RUVBL1 GALM D2HGDH EFHD2 PNPT1 KDM1A CYB5R3 SF3A1 GYS1 CD2AP NAA15 ATP1A1 GDPD3 ASAH1 FNTA DGAT1 SUCLG1 LSM2 ITIH2 PDLIM5 OMA1 LCLAT1 HSPA4 COL1A2 FASTKD2 NFKBIB ECHDC1 FMNL2 TIMM21 SFXN5 PGAP1 ELAVL1 ADPGK KRT15 THOP1 ITPR3 PSMA1 CLASP1 NPC2 LGALS8 THBS1 CELSR1 SLC25A3 CDCP1 HADHB CLDND1 SNF8 CDKL3 SDR39U1 USP7 CSNK2A1 GBA1 VANGL1 MTFP1 UBQLN2 TBK1 MRPL44 VAMP7 REXO2 ACSF3 PHB1 OSTC EPS15L1 OCLN LPCAT3 MCL1 PGD UFD1 NDST1 ACTN3 DYNC1I2 RALB KPNA6 CCDC134 RAB5A DARS2 NDUFB3 NDUFA10 EHHADH RHOA TRA2B MRPS21 NFU1 PPP5C COL18A1 NDUFB7 ANXA1 TM9SF4 ITPR2 DKC1 PSMC5 IPO9 FAM162A STX8 PIGS TPI1 RHOT1 DAP3 RBBP7 PYCR1 RHOB PRKCSH EIF2B3 CLIC1 NIF3L1 RBBP9 PAFAH2 LAMTOR3 SORT1 HSD17B12 SPPL2B MPI HAGH RAB1B ABCB10 RPS21 CRELD1 BRK1 OSBP ITIH1 ITIH5 PSMD7 ALDH5A1 ADK TLR3 ISG15 ABHD14B FGFR2 ASRGL1 ANXA7 GNB4 FAM185A CPPED1 TOMM40 IVL NDUFA8 DNAJB11 PPA1 HYI DLST HSPG2 IMPA1 NUDT19 SPTBN1 HUWE1 RPL3 HK2 ATP6V1E1 MTREX GALNT1 CAPG DCXR TMPRSS13 RAB8A CROT SUCLG2 TMPRSS11E SRSF7 NECTIN4 PLGRKT TMEM97 NUCLEOLIN SEC13 CSTF3 ATP5F1D A2ML1 ARHGEF1 FUCA1 SARS2 MTIF2 ERAP1 RPL18 PPFIBP1 GJA1 FLNA TMEM14C ACLY TMEM126A DNAJA2 FBXO6 STARD5 MICU1 CDIPT NDRG1 MCCC1 MRPS27 GMPPA PRCP TXNRD2 SPRYD3 ROR1 NME1-NME2 EMC3 S100A11 XPNPEP1 ATP8B1 EPRS1 SYNM ACADVL DNAJA3 AP2A1 FMO5 PYCR2 ACP3 USP24 RALA PLA2G4A AHNAK2 CACYBP HMGCS1 A1BG PSMB7 SSR3 CKB SEC61A1 LRRC57 DDX1 MCAT KPNA4 LRP10 ZDHHC3 SDHC TGM3 CSPG4 DOCK11 SELENBP1 ACAD9 PPP2R2A UQCRC2 LAMC2 STXBP3 CYB5R1 TMPRSS11D ATP5F1A WDR12 DNAJC5 MRPL43 PLEKHG6 MRPL20 RAC1 H2AJ DHTKD1 DHODH RPL34 LSR POLDIP2 KRT78 ACSF2 MRPS7 GNAI3 PSMC2 CUL3 TCP1 RAB11A IMMT MLYCD MTARC2 CNP OLA1 ALDH6A1 TPT1 MTAP OS9 PTPA GLB1 ACSL3 SSRP1 CKMT1A LIPA VAT1 ANXA11 NDUFAF1 APOB SCYL3 CYP2S1 PGK2 S100A9 USP5 USO1 SUCLA2 STRN TPM1 MANF SPCS1 DDX18 CD109 EEF2 MYLK MX1 PHB2 CD99 ILF2 SPATA20 TEX264 FLOT2 VBP1 SPPL2A ANXA4 CPNE8 HTRA2 CSDE1 SDF2L1 TECR KRT36 PLS3 AIFM1 KRT3 RPL4 HIBCH ENTPD3 ALDH9A1 ANXA6 PSMB10 HSD17B11 MPST RMDN1 PAIP1 PIGT TRNT1 ENAH GNAQ CARS1 KIAA1217 PUF60 ETFDH PSMB9 RPLP2 LSM8 PSME3 UQCRC1 STOM NEFH DHCR24 TRIM29 TBCB SDK2 C2CD5 SNAPIN TMEM168 NUP155 DIP2B CLPTM1 RABGGTA SERPIND1 FKBP11 MYH11 PGK1 DNAJC11 HNRNPA3 HARS1 EPHX2 AP2B1 BANF1 KLK12 MYH14 PSMB1 TMEM245 TMEM45B SKIC8 SERINC5 DDX31 SLC44A1 IL36A PDIA6 MRPL45 NUCB1 COQ3 SKIC3 SULT2B1 MAVS RAD23B B4GALT5 MRPS5
Column: pone.0273184.s001.xls-HpH_IDS_combined-Gene_names
Caption: during this study are included in this published article and its supplementary information file **S1**  Proteomics data.The file summarizes the proteins identified and quantified in rumen epithelium of H and L CH4 emitting sheep. It includes the following data for protein identifications in separate worksheets 1) high pH fractionation by HPLC IDA-MS: protein and gene identifiers, name, ProtScore, confident peptides, % sequence coverage, Mass (Da), Gene ontology terms, subcellular location prediction 2) Transporter: protein and gene identifiers, gene name, solute carrier type, ProtScore, confident peptides, % sequence coverage 3) Key for SWATH-MS identification sheets 4) Cytosol proteins quantified by SWATH-MS 5) Membrane proteins quantified by SWATH-MS.(XLS)  Click here for additional data file

Genes (78): SLC14A1 ATP6V1E1 ABCA13 ATP6V1H SLC44A1 SLC30A7 SLC25A3 ATP8A1 SLC3A2 CLCN2 SLC25A5 CLCC1 SLC5A3 ATP1B1 SLC26A3 CLCN3 MCU SLC35F6 CLIC4 ATP6V1A ATP1A1 NHERF1 ABCC3 SLC1A4 SLCO2A1 VDAC2 VDAC1 SLC35A3 MICU2 ATP2B1 ABCB10 GET3 CNNM4 ATP9A SLC35B1 SLC30A1 ABCA12 SLC44A2 CLIC1 ATP6V0D1 ATP6V1B1 SLC1A5 SLC25A6 SLC12A6 SLC44A3 SLC25A13 SLC29A1 SLC25A11 SLC25A20 SLC25A46 SLC12A4 ABCD3 SLC27A2 ATP6V1C1 SLC27A1 ABCB8 ATP2A2 ATP1B3 ATP2C1 SLC27A4 ATOX1 ATP6V0A2 ATP6V1C2 SLC26A2 ABCB6 SLC25A4 ATP6V1B2 ATP13A3 SLC2A1 SLC40A1 SLC25A12 MICU1 ATP8B1 SLC67A1 SLC25A10 MCUR1 SLC25A24 ABCB7
Column: pone.0273184.s001.xls-transporters-Gene_names

Genes (598): S100A9 NUDC TKT UQCRB DNPEP NIPSNAP1 TXN HPX AHNAK TAGLN2 CPNE3 PGLYRP1 MTR S100A8 ALDH9A1 RWDD1 CRYBG1 UQCRC1 KRT78 TGFBI MAOB IGF2R IMPA1 COX6B1 IVD MYH9 NECTIN4 TUBB RPS3A MAT2A CANX PREX1 SPTAN1 DCDC1 FLNA C6orf132 TPM1 A2ML1 ACAT2 COL4A1 CS GNB1 PSMA1 CTSC KRT7 EVPL TBCB UBQLN4 RIPK1 LAMC2 LAMP1 PRDX1 OGN LTA4H UGT1A1 KRT36 LANCL1 AOX1 THOP1 COL6A3 A2M BDH1 CMBL LAMP2 ACSF2 PCBP1 GLOD4 UGGT1 ALDH3A2 CKMT1A HSD17B13 DUOX2 PIR KRT13 ERP29 SLC25A5 ATP5MF CP HNRNPF NCSTN DBI PLD3 CTTN NIT1 NAXD SSR4 RAD23A FSCN1 PARK7 LAMA3 PRDX3 PROM2 NHERF1 FGB GPT HIRA TARS2 LAPTM5 S100A2 ATXN7 THEM6 COX5A CORO1C DSC2 XPNPEP1 NEK9 ANXA3 RALY RPS3 LAMB2 MMUT RPLP2 SCCPDH QSOX1 FGA CTNNB1 AKR1A1 VCAN SOD1 PPCDC RPS18 SUOX MLEC HNRNPA2B1 CISD1 S100A12 RUVBL2 BPNT1 TXNRD2 MOGS ODAD3 YWHAG SERPINB13 ACADS DLG1 UQCRC2 TMX1 JUP LAMC1 THADA GAPDH CD58 MFGE8 DDAH2 SLC26A3 HDHD3 ARL6IP5 ATL3 GSTA1 PADI1 LSS TNC TPM4 BAG3 PLCD1 RTN1 HNRNPH1 COL6A1 PLS3 GDI2 MYLK FBLN5 AEBP1 MSN NSFL1C PRDX6 PDIA6 SUB1 DLD NIT2 TIMM8A PPP1CA EEA1 BCAT2 GSN LGALS3 POR ADNP2 GPHN TXNDC5 SF3B3 NUCLEOLIN PPIB ASRGL1 PCYOX1 NME1 HMGCL POSTN DAD1 ACTR2 CSPG4 PITRM1 TARS1 ACO2 MCEE S100A11 P4HB ADK TGM2 COQ9 VCL NDUFAB1 MMAB HSPG2 SACK1H SPINK5 NT5E ACAA1 MYO1D DNAJB6 KRT75 PSMB5 IDH2 HSPA1A IDH1 DES S100A10 ERMP1 DLST EPRS1 COL1A1 DLAT ALDOA MYG1 NDUFB3 UPF1 PSMD2 CORO1A PDCD6IP DDB1 GMPPA FLNB CKB ACTG1 PDHX GFUS ERO1A FAHD2A SELENBP1 ZBTB47 ALB DSP FKBP2 ATP1B3 EEF1G ISOC1 PTGR1 B2M EPHX1 AHCYL2 LYNX1 HPRT1 PSAP MAPK1 RBKS HADHA CDC50A PSMA4 IST1 GKAP1 DSG2 CAP1 CDH1 GALM COA7 CDA CTNNA1 CARS1 PRXL2A KRT15 ANXA7 SRSF6 PURA GSTP1 HNRNPA1 DPP3 SOS1 H2AC12 MRPL21 PSMA3 ACADVL ALOX15B GSS BLMH CORO1B MYRF SPTLC1 UFD1 SYNGR2 RPS9 ACTN1 TTC38 TAGLN MAN2B1 MYH11 HSPB1 VDAC2 AIFM1 KRT10 ITGAV CD44 COL6A2 HYI KRT3 PSMC5 SNRPD3 TST HAGH GOT1 U2SURP SEC11A LDHD STRN3 FKBP4 PNPT1 PDLIM2 CAPN1 PDLIM7 MYOF CYB5R3 PAFAH1B3 CRYZ TRIM29 TGM1 VSIG10L ENDOD1 PPIA DHTKD1 DSC3 CRP OGDH ATP5F1A MAT2B FH ECM1 SERPINB10 PLA2G4A SORD LGALS3BP ALAD RPS6 ECHDC1 KRT14 COX5B PGAM1 KARS1 VCP MYL6 CLCA2 COL18A1 MDH2 PRSS27 BCAM FLII NSDHL FLNC CUTA GLO1 LAMA5 CD109 UBB NIF3L1 PCCA FDX1 PSMC4 FBN1 PIP MCM3 ARHGDIA MRPL43 CLTC TMEM109 ADA SERPINA1 MCCC2 EIF4G1 TXN2 CBS TMPRSS11B G6PD UBA1 PDIA4 ACAA2 SOD2 MSRA MYH10 PCCB DHX9 DSG3 CPT2 CEP152 HIBCH SYNCRIP TF EGFR ALDH2 ANXA4 PDLIM5 HADHB APEH GTPBP1 ADH5 MYOC PLG APOA1 ANXA1 AHSG TPI1 LMNB2 DPYSL2 AMACR SERPINB12 IL36RN HNRNPH3 IFI30 ITGA6 COPE HSP90B1 ATP1A1 CA2 DDOST ILF2 CPOX SQOR CDH13 COL7A1 KRT5 MAGOHB PSMB4 GHITM ARPC4 EFHD2 CROT MTCH2 ERBB2 LCP1 EEF2 SUN1 RER1 BLVRB CAPG LAP3 VTN PCOLCE ME1 MPDU1 SIPA1 PAFAH1B2 DYNC1H1 CHP1 COL1A2 HSPA5 NID1 SERPINH1 CES2 RPLP0 TNRC18 TMED7 NAGK ACO1 PLEC MYL12B ITIH5 NRM SULT1C3 DHRS7 IQGAP1 PMPCB HK1 COL12A1 HSPD1 POLR2E MRPL50 PSMA7 USP14 ITGB4 PSMB3 VDAC1 TSN LZIC PSMD6 C2 YWHAZ PCK2 GC NPTN SERPINB8 APMAP HTRA2 HADH UGP2 SERPINF1 ACAT1 NDUFAF3 RBP2 PDIA3 CD9 ACADL TGM3 CA3 GPI FN1 MAGT1 BSG HSPA9 HMGCS2 RBM12 PGRMC2 NPEPPS C1S TMPPE ACTN4 LMNA NCOA2 SPTBN2 NUCB1 AARS1 YWHAE LMAN2 ABHD14B PPID PRDX4 COX4I1 TPM3 TMEM97 GOT2 ENPP3 LSM3 PSMA5 ME2 PHB1 HEXB PSMB7 RPIA CALR ETHE1 IQGAP2 CPSF6 HSD17B10 MIB1 LAMB3 NDUFB10 APOD HSD17B4 EMILIN1 PSMB1 MAOA PURB ERLIN2 LMNB1 CA1 LDHA SFN GLUD1 MACF1 HSPA4L TACSTD2 H2BC18 CAT RTN4IP1 APOH KRT17 AKR1D1 SPTBN1 TMOD3 PSMB2 PDE1A S100A4 ANXA5 VIM WDR1 LSM8 ALDH4A1 COPA SEPTIN1 ENO1 PPP3CA ENDOU LRP1 FBLN1 FGG RTRAF OCIAD1 FABP5 AAMP SSR1 PEBP1 FABP4 RPS14 PRDX2 AK2 SNRPG COL14A1 MESD PSMA6 SCGB1C1 HSPA8 PDXP
Column: pone.0273184.s001.xls-Cytosol_SWATH-Gene_Name

Genes (35): SERPINB12 MPO PEX14 DNASE1L1 NAXD AP1B1 EEF1A1 FGG PITRM1 RETN SLC40A1 GOSR1 DEK AZU1 RPL34 GSTM3 NOS2 PCBD2 PDIA4 RIOX1 DCTN1 TAF4B SEC23IP FASTKD2 RHOA GCNT3 LEMD3 MRPL48 PNPT1 SYNE2 ADPGK STAT1 HSD17B11 IL1R2 PRPF40A
Column: pone.0273184.s001.xls-membrane_SWATH-Gene_names

Paper: PMC9578583
